Source: Rummagene, which extracts columns of genes from supplementary tables. Genes are given as human symbols even where the study used another organism, and not in the table's order.

Genes (14): ATM, DCAF12L2, PRG4, U2AF2, NFKBIE, FUBP1, SHPRH, ZBTB38, MAU2, ITGA2B, SLCO1B1, FBXL16, TAAR6, DUOXA1
Column: leu2014309a.nxml--Gene
Caption: **Table 1**  Somatic point mutations in all time-point samplesFUBP1PRG4ZBTB38NFKBIETAAR6SHPRHATMSLCO1B1DUOXA1FBXL16ITGA2BMAU2U2AF2DCAF12L2

Paper: PMC5780638
